Paper: PMC11724920
Source: Rummagene, which extracts columns of genes from supplementary tables. Genes are given as human symbols even where the study used another organism, and not in the table's order.

Column: 41467_2025_55938_MOESM4_ESM.xlsx-Figure_7b-h-Relative_expression_fold_change_versus_mock
Genes (6): IFIT1, IFITM3, ISG15, ISG20, MX1, OAS1
